Paper: PMC10634430
Source: Rummagene, which extracts columns of genes from supplementary tables. Genes are given as human symbols even where the study used another organism, and not in the table's order.

Column: Table_1.xlsx-qPCR_probes-Gene
Caption: (SNAIL1 and SM22a) and ectoderm (PAX6 and TUBB3) markers (antibody list is provided in **Table S1**)  The lists of used primers for genotyping PCR, probes for qPCR, and primary and secondary antibodies used for FACS and immunostaining are provided  Click here for additional data file
Genes (9): ARX, FEV, FOXA2, GAPDH, HHEX, NKX2-2, NKX6-1, PAX4, PDX1
